Paper: PMC11368688 (part 6 of 34)
Source: Rummagene, which extracts columns of genes from supplementary tables. Genes are given as human symbols even where the study used another organism, and not in the table's order.

Column: mmc3.xlsx-RPE_biological_process-Unnamed_358
Genes (69): ABCA7 ABCE1 ADAM10 ADH5 ADNP ANXA1 ANXA6 ARFGAP1 ARL3 ATP6V1D ATP8A1 BCKDK C2CD5 CAB39 CAMK2B CLIC4 CSPG4 CST3 CYP27A1 DAB2IP DDX46 DHX9 DNAJC3 EPB41 FASTKD4 FHL1 G6PD GCN1 GLUL GPM6A GSTP1 GTF2I HACL2 HDAC2 HSPA4 HSPB1 IGF1R KRAS LANCL1 LTA4H MDK NDUFS2 NUP35 NUP98 PAICS PLXND1 PPP5C PRKDC PRPS2 PTPRK QPRT RIDA RPL13 SERPINA3 SF3B6 SPCS3 SRC SRP14 SRSF10 STMN1 SYNPO TCIRG1 TIMM44 TIPRL TMED10 TRIM28 UCHL1 VAMP3 WDR1

Column: mmc3.xlsx-RPE_biological_process-Unnamed_359
Genes (70): ABCC1 ABCE1 ADNP ALDOA ALYREF ANGPTL4 AP1M1 APP ATOX1 BDH2 BRD4 CCN2 CCT5 CLTB COX5B CPPED1 CPSF7 CRAT DCPS ECHS1 EFR3A EPHB2 FN1 FOLR1 FTL GAPDH GFRA2 GLG1 GSTM3 GSTP1 HECW1 HLA-B HNRNPD ILK IQGAP1 KHDRBS1 KRAS LIPG MMP14 NME1-NME2 NUP153 PABPN1 PDCD6IP PEF1 PIAS1 PKM PKP2 PREB PRKCD PTPRD RAB18 RHOB RHOBTB3 RPL26 RPL30 S100A6 SLC27A2 SRP9 SRSF1 SULT1A1 SYNPO TCERG1 THBS1 TMED10 TRA2B UAP1L1 UFC1 UQCRC2 USP9X YWHAH

Column: mmc3.xlsx-RPE_biological_process-Unnamed_360
Genes (74): ABHD16A ALDH1L2 ALDH5A1 API5 ARL3 ATP6V1C2 CA2 CKAP4 CLIC1 CLIC4 CLU CNP COL18A1 CREB1 DAB2IP DDX39B DDX3X DDX41 GLRX3 GPC1 HDGF HMGA1 IDH1 INPP5K JUP KDM1A KRT17 MAD2L1 MAP1B MAT2A MIF MSI1 NAT10 NAXE NPC1 NPM1 NUP133 NUP93 NUTF2 OC90 PAFAH1B1 PAICS PFKM PGM2 PIAS1 PPP3CB PPP5C PRDX2 PREB PRPF3 PSME1 PTGR1 PTPRD QPRT RAB35 RPL27 RTCA S100A9 SERPINB6 SIN3A SPTBN2 SRP14 STX8 TCP1 TMEM38A TUBB3 U2SURP UBR5 USO1 VPS26B WDR77 YWHAE YWHAZ ZC3H14

Column: mmc3.xlsx-RPE_biological_process-Unnamed_361
Genes (70): ADNP AKAP8L AP1S2 APEX1 APRT ATP1B2 B4GALT7 CAB39 CAMK2B CD9 CDC50A CFL1 CRMP1 CUL3 DAGLB DBN1 DCAF1 DCLK1 DDX3X DPYSL2 EIF4A3 EPHB2 EXOSC4 GOLGA2 GPX4 HLA-A HNRNPK IGF2BP3 INSR JUP LDHB LHPP LMNB1 LYZ MAVS MDK NDUFAF1 NIT2 NPM1 NUP98 OXCT1 PAF1 PCYOX1 PLRG1 PPIG PPT1 PRKCB PTPRK RPL4 RPLP2 RPS16 RTN4IP1 SIRPA SLC25A4 SORBS2 SRCIN1 SRSF10 SULT1A1 SUPT5H TARDBP TOLLIP TSC22D4 TTC7A TWF2 UGGT1 UQCRC2 VPS13C VPS54 XRCC5 YWHAQ

Column: mmc3.xlsx-RPE_biological_process-Unnamed_362
Genes (72): ABHD16A ABR ACBD5 ACTN1 ADAM10 ALYREF ANXA1 ARFGAP1 ATP6AP2 BAX BST2 CAMSAP3 CBX8 CRAT CRYAB CSNK1G2 CSTA CSTF3 CTSZ DAB2IP DAG1 DCN FABP5 FHL2 FSCN1 GJA1 GPX1 IGF2BP3 IPO5 KDSR KRT1 LNPEP MAN2A1 MAN2B1 MYO1D NDUFV3 NME1-NME2 NPC1 NXF1 PHGDH PRKCD PSMD3 PTK2B RAB5A RPL18 RPL30 SARS2 SART1 SCRIB SCRN1 SEC61A2 SGTA SIN3A SMARCA4 SNRPA SRP9 TARS1 TARS2 TBCA TCOF1 TIMM44 TMEM106B UBE2K UFL1 UNC13D USP9X VPS13C WBP11 XRCC5 YWHAG YWHAZ ZYX

Column: mmc3.xlsx-RPE_biological_process-Unnamed_363
Genes (72): AARS1 ABCD1 ACTN4 ADNP AHNAK ALDH1A1 AP1M1 BCKDK CAPN2 CDC37 CDK5RAP3 CEBPB CLU CPSF2 CRAT CREB1 DAB2IP DBNL DDT DDX41 DYNLL1 EIF4A3 FAF2 FLRT3 FN1 HNRNPA0 HNRNPU ILK IPO7 ITIH5 LDHB LIPG MAP2K4 ME1 MGLL NFIC NUP37 PHGDH PI4KA PLXNA1 PLXNB3 POLR2E PPIH PPP1CA PRDM16 PRKAR2A PRKCD PSMA6 PSMC5 RAB33B RABL3 RFC2 RHOB RNH1 RPRD2 SIN3A SLC25A12 SMPD4 SNRPC SULF1 TCP1 THOC1 TPD52L1 TPM1 TRIM28 TSPAN14 TTR VCL WDR33 WNT2B XRCC5 YWHAG

Column: mmc3.xlsx-RPE_biological_process-Unnamed_364
Genes (70): AARS1 AARS2 ACBD5 ADAM10 ADNP ALDOA ASPSCR1 ATP6V1A CLU DAG1 DBNL DKC1 DSP EIF4H EXOSC4 EXOSC6 FRZB FUS G6PD GAP43 GBA2 GFUS GPAA1 GSTO1 HACD3 HNRNPAB HPRT1 HSD17B2 IDH1 IPO5 KRAS LAMA5 MAOB MIF MPST NOG NSFL1C NUTF2 PAFAH1B1 PEBP1 PLRG1 POLR2A PPME1 PPP3CB PRKDC PUF60 RAB5A RAMAC RANBP2 RPL31 RPLP2 RPTOR S100A11 SDCBP SERPINA3 SF3B3 SLC7A5 SLK SNRNP200 SRP54 SRSF7 STBD1 SUDS3 TIMM44 TMED2 TMEM106B TUBA1A VDAC1 WASL WNT2B

Column: mmc3.xlsx-RPE_biological_process-Unnamed_365
Genes (68): AGAP3 ALDOA ARL3 ASRGL1 ATP2B1 ATP6V1B2 CAB39 CAT CCAR2 CD46 CELF1 CLTB COTL1 COX7A2 CXADR DLD DNM1L EFEMP1 ELN ERO1A FAF2 FLNA FOXK1 FUBP3 GSTP1 HLA-B HTATSF1 ILK ITIH5 KRT6A LGALS3 MAPK1 MCCC1 ME1 MYO1D NAPRT NME1-NME2 NONO NUP98 PAF1 PARK7 PDGFRB PLAA PLOD3 POGLUT1 PSMA6 PSMA7 PTK7 PTPRM PUF60 RABL3 RBM25 RBM4 RHOB SCPEP1 SRRM1 SRRT SRSF5 SYNPO TBCD THBS1 THOC2 TIMP3 U2AF2 UBXN6 UQCRQ USP9X YWHAG

Column: mmc3.xlsx-RPE_biological_process-Unnamed_366
Genes (71): ABCD3 ABI2 ACSF2 ADNP AGRN ANP32E AP2A2 APEX1 APP ATP5PB CALML4 CDC5L CELF1 CLTA COX5B CPT1A CSPG4 ECI1 EGFR ELOB EPHB3 ERLIN2 GDI2 GLS GPX1 HAGH HNRNPF HNRNPL IGF1R JUP LIN7C LRPPRC LRRN1 LTBP2 MACROH2A1 MLYCD MPST MSN MVP MYRIP NANS NAPRT NUDT16L1 NUP133 NUP153 PAFAH1B1 PLAA PLEKHA7 PPT1 PRNP PTGES3 PTK2B RAB2A RAB5A RBM15B RPL13 SART1 SEH1L SERPINF1 SF3B2 SLC16A3 SMARCA1 SYMPK TARS1 TGFB1I1 USP9X VAC14 WDR33 YKT6 ZC3H11A ZNF207

Column: mmc3.xlsx-RPE_biological_process-Unnamed_367
Genes (70): ALDH1A3 ALG9 ANK3 AP1S2 ASPH CAMK2A CLTB DDB1 DDX3X DVL3 FLNA FLNB GSTP1 HK1 HNRNPD HSP90AB1 IQGAP1 KRAS LIN7C LIPG MAN2A1 MAN2B1 MAP1B MAPK3 MBP MOSPD2 MTA2 MYH14 MYLK NDRG1 NIT2 NSDHL NUP205 NUP88 NUP93 NUTF2 PAFAH1B1 PDGFRB PLAA PRKCD PRPF19 PTK2B RABL3 RAD23B RFC5 RHOBTB3 RIDA RPL26 RPTOR SEC61A1 SGTA SHMT1 SIN3A SLC12A2 SLC25A12 SLC27A6 SNRPB2 SRPRA SRSF7 SUPT6H TCIRG1 TCP1 TECR TRAM1 TRAPPC1 UBE2L3 UBE2V2 UGGT1 ZC3H11A ZCCHC8

Column: mmc3.xlsx-RPE_biological_process-Unnamed_368
Genes (72): ABCA7 ABCC1 ACADM ACTN1 ADSS1 AKAP8L ANK3 ASS1 BAIAP2 C3 CAMK2A CAMK2B CHERP COL1A2 CST3 CTSH CYP1B1 DAAM2 DAB2IP DDT DDX18 DDX23 DDX42 EGFR EIF4A3 FDXR FUBP1 GNAO1 GPI GSK3A HACD3 HAGH HSPA4 IL33 INPP5K KPNB1 LONP1 MAPK3 MIF NPEPPS NR2C2 NRP2 NUP107 NUP93 PAK2 PALLD PALS1 PDCD4 PEBP1 PHC2 POLR2G PPT1 PRMT5 PTK2B PTPRA RALY RPL18 RPL26 RPLP2 SERPINB9 SIN3A SIRPA SLC27A2 SPTAN1 SRRM1 TMED2 TMED9 TSPAN14 U2AF2 UBR5 VPS26B ZCCHC8

Column: mmc3.xlsx-RPE_biological_process-Unnamed_369
Genes (73): AARS1 ACAD9 ACADM ADPRS AP2A2 ARFGAP1 ATP8A1 BIN1 CD151 CD9 CHERP CNN2 COL14A1 CPSF1 CRYAB CST3 CTBP1 DCPS DDX3X EIF2B1 EIF3B ERBIN FARSA FKBP1A FKBP4 GPX1 GSPT1 GSTP1 HCFC1 HECW1 HINT1 HLA-B HTATSF1 IL33 KDM1A LIN7C MAPK3 MBP MLYCD MTA1 MYH10 MYO1D NAT10 NDUFAF1 NIPBL NPC1 NUDT5 NUP37 NUP62 PGAM1 PLIN3 PPP1R9B PRKCD PTGR1 RAB11FIP1 RAB35 RPL27 RPL4 RPLP2 RRAS SAE1 SBDS SLC25A4 SNRPD3 STXBP1 STXBP2 SULF1 TFPI2 TMED10 TYR UBE2K VPS26B YWHAZ

Column: mmc3.xlsx-RPE_biological_process-Unnamed_370
Genes (71): ABCC1 ADAM10 ADNP AFDN AKAP12 ANK3 AP2M1 ARFGAP1 ATP8A1 CAPZA1 CELF2 CFL2 CLU CNN2 COL4A2 DNAJC3 EIF4A3 ENTPD8 GJA1 GPD1L GSK3A GSTP1 HACL2 HBA1 HTATSF1 IGF2BP3 ILK IPO5 KDM1A KRT8 MAP2K2 MAPK1 MT-ND1 NAMPT NAPRT NCAM1 NCAM2 NIBAN2 NIPBL NUP58 NUP62 PCYOX1 PGK1 PGM1 PLXND1 PMPCB PPP3CB PSMC5 PTK2B RALA RALB RPL13 RPLP2 SBDS SDCBP SERPINA1 SHMT2 SLC27A6 SLC2A1 SNRNP40 SRP9 SRPRA SRSF9 SYNGR1 TFAM TM9SF4 TMED2 TPD52L1 USP39 WDR1 WDR33

Column: mmc3.xlsx-RPE_biological_process-Unnamed_371
Genes (71): ABCC1 AEBP1 AKAP12 ALDOA BAX BSG CAD CAPZA1 CCAR2 CDC50A CELF2 CPNE1 CPPED1 CRAT CYP1B1 DAB2IP DBNL DDX39B DDX3X DVL3 GJA1 GLUL GNAS GPI GSTP1 GTF3C3 HDAC1 HNRNPU HPRT1 HSD17B4 HSP90AA1 HSP90AB1 ITGA3 LAMB1 LIPG MAPK3 MARK2 MT-ND4 MTOR NUP153 PAFAH1B1 PARK7 PFKL PICALM POR PPP2R1A PRKDC PRPF31 PTGR1 RAB18 RAB2A RABL3 RBM15B RPL18 RPL6 RPS16 SEMA3B SLC25A1 SNAP23 SPTBN2 SRC SRSF7 STX8 SYP TARS1 THBS1 TMED9 TRIOBP USP14 VPS26B YWHAQ

Column: mmc3.xlsx-RPE_biological_process-Unnamed_372
Genes (70): AARS1 ADAM10 AIFM2 AKAP8L ATP1B2 BCKDHA BRD4 CAPN1 CAPN2 CCNA2 CFL1 CLU CMPK1 CSE1L CTBP2 CTR9 CUL1 CUL3 CYB5R2 DCN DDX3X DHCR24 EHD1 GOLGA2 GPD2 HIP1 HNRNPC HNRNPH3 HNRNPU ITGA6 JAM3 MDK MVP NDUFS3 NEXN NIPBL NUBP1 NUP155 NUP88 OTUB1 PARP1 PCYOX1 PDK2 PEBP1 PGM2 PLXNA1 PPP2R1A RAB11FIP1 RANBP2 RHBDD1 ROMO1 RRP12 SDCBP SDHA SIRPA SLC25A12 SRC SRRM1 STXBP2 SUCLG2 SUPT16H SUPT4H1 SUPT6H SYP TAPT1 TMEM106B TRIM28 UBE2N WASL YWHAG

Column: mmc3.xlsx-RPE_biological_process-Unnamed_373
Genes (71): ABCA7 AGA ANGPTL4 AP2A2 BGN BIN1 CAPG CCAR1 CDC73 CKAP5 CLTC DDX18 DDX5 EGFR EIF2B1 EIF5 EPHB2 FIP1L1 G6PD GJA1 GMPR2 GNL1 GTF3C5 HNRNPC HNRNPD HNRNPM HNRNPU HYOU1 IDH1 ILK JAM2 KDM1A KRT1 KRT19 LPCAT1 LSM14A MAPRE3 MARK2 MDK MGLL NDUFS3 NUP35 NUP98 PAFAH1B1 PAFAH1B2 PARVA PDGFRB PICALM POR PRMT5 PRPF3 PSMA6 PSMB6 PSMC5 PTK2B RAB33B RAB6B RBM39 RPL26 SARDH SCRN1 SERPINA1 SLC25A12 SRSF5 SYNGR1 TARS1 TAX1BP3 THBS1 UBR5 VCL XRCC5

Column: mmc3.xlsx-RPE_biological_process-Unnamed_374
Genes (72): ABI2 ANXA1 AP1G1 AP1M1 AP2A2 AP2B1 ASPSCR1 ASRGL1 BASP1 BST2 CAND1 COLEC12 CRYAB CST3 DBNL DCPS DDX17 DHX9 DUSP3 DYNLL1 FKBP4 FUS GALM GPC1 GTF2I GTF3C4 HACD3 HDAC2 HSD17B4 HSP90AA1 HYDIN IDH1 KRT16 LONP2 LRPPRC MAN2A1 MAPK1 MARK2 MFN2 MTDH MTHFD1 MYO7A NDUFS5 NUBP1 NUP37 PDCD4 PFN1 PLXND1 PRKDC PRODH PRPF6 PSMD3 RANBP2 RBM15B RPL27 RPL4 SLC25A12 SPCS2 SRPRA SRSF5 TAPT1 TFIP11 TGFB2 THY1 TLN1 USP9X VAC14 VAPB VDAC1 WDR33 YWHAE ZFYVE16

Column: mmc3.xlsx-RPE_biological_process-Unnamed_375
Genes (68): ACSF2 ADH5 AP2B1 ATP2B1 ATP6V0A1 CAT CDC42EP4 CPSF1 CPSF6 CSPG4 CSRP1 CUL3 CYP2U1 DAG1 DGLUCY DNAJC3 DUSP3 FOLR1 G6PD GSTP1 HIP1 HNRNPU IDH1 ITGA6 KHDRBS1 LCMT1 LIG3 LTBP3 MCCC1 MDK NCOR2 NDUFS2 NIPBL NUP205 NUP62 NUP88 NUP98 PABPN1 PAFAH1B1 PARK7 PDGFRB PDXP PEBP1 PGK1 PKM POLR1C PRDX1 PRPF8 RBM15B RPL37A SARNP SERPINA3 SNRPA1 SRSF7 STRAP SUPT5H TCP1 THOC1 TMED9 TRAPPC8 TRIM28 U2AF2 UBXN4 UCHL1 VAMP3 WFS1 XRN2 YWHAE

Column: mmc3.xlsx-RPE_biological_process-Unnamed_376
Genes (68): ABCE1 ADAR AKAP12 ALDH1L1 APP APPL1 ASRGL1 ASS1 ATP6V0A1 C2CD5 CDC73 CLTA CNTNAP1 CPT1A CREB1 CRMP1 DDX3X DVL3 ECHDC1 FIP1L1 FLRT3 GAP43 GFM1 GPD1L GSS HACD3 HK1 HNRNPD INSR IPO5 JUP KDM1A KRT8 LGALS3 MAP2K2 MARK2 MTA1 MYG1 MYH9 NDUFA8 NME1-NME2 PAK2 PCNA PDGFRB PKP2 PLAA POLR2E PRPF8 PSMD3 RAB10 RAB11FIP1 RAB18 RANBP2 RAP2B RPL13 RPL26 RPLP2 SARS2 SEC62 SLC4A4 SRRM1 STRAP THY1 TPRN TUBB WDR1 WFS1 YBX3

Column: mmc3.xlsx-RPE_biological_process-Unnamed_377
Genes (70): ABR ACSF2 ADO ALDH5A1 ATP1A3 ATP2B1 ATP6V0A1 BIN1 CACYBP CAD CAV1 CHADL CISD2 CLTB CLU CNP CREB1 CSTF1 CYRIB DDX42 DIPK2A EIF4A3 ENO2 FHL1 GAPDH GBA2 GNAQ GPI ITGA6 ITM2C JUP KPNB1 KRAS KRT14 MAPK3 MAVS MLYCD MYBBP1A MYO1D NAGK NCAM1 NDUFA9 NPM1 NUP210 NUP62 PRPS1 PTK2B RAB10 RAB6B RBM10 RPL26 RPL30 RPL7 SEC61A1 SERPINB6 SHMT2 SIRPA SLC12A2 SLC25A12 SV2A SYNGR1 THOC1 THY1 TMEM109 TMEM175 TMX1 TRAPPC8 TRIOBP TWF1 ZFYVE16

Column: mmc3.xlsx-RPE_biological_process-Unnamed_378
Genes (67): ABCA7 ACTN1 ATP2B1 AZGP1 BANF1 CAD CAMK2A CAPN1 CDH3 COX7A2 CREB1 CTSV CTSZ DDR2 DDX42 DNAJC3 EML2 FBN1 GAPDH GPX1 HK1 HNRNPA0 HSP90AA1 HSPA2 L2HGDH LAMB2 LLGL1 LONP2 MAP2K2 MDH1 MTHFD1L NAT10 NCOR2 NDUFB4 NIT2 NUP43 NUP54 OGDHL PCYOX1L PGRMC1 POLR2A PPCS PPIB PPP1R9A PTDSS1 RAB33A RAB38 RFC1 RPL27 SARNP SCAF4 SCARB2 SDHA SF3B1 SLC4A4 SNRNP200 SOSTDC1 SRR SRSF9 TAPT1 THY1 TOLLIP TXNL4A UCHL1 UQCRQ USP14 WDR33

Column: mmc3.xlsx-RPE_biological_process-Unnamed_379
Genes (67): ABCD1 AGRN AIFM2 ANXA3 AP2A2 AP2B1 AP2M1 APP BRD4 CAMK2D CCN2 CDC50A CEBPB CRAT CREB1 CRK CSTF2 CTBP1 DAAM2 DHX15 DSC1 EFTUD2 EIF4G2 ERLIN2 GDI1 GFAP GPC1 GPI HIP1 HSP90AB1 HSPA2 ITGB4 LIMS1 LNPEP LSM4 MAPK3 ME3 MFRP MRPS9 MYO1D NUP205 NUP93 PAF1 PAFAH1B2 PARP4 PIK3C2A PLXNB2 POLR2E PPT1 PRKCD PSMF1 RAB10 RAB6B RBM42 RPL27 SAR1B SCARB2 SDHB SEC62 SF3B4 SLC27A2 SLC2A1 SRSF7 SSR1 TCP1 USP9X YIF1B

Column: mmc3.xlsx-RPE_biological_process-Unnamed_380
Genes (65): ACSL4 ADD1 AK1 ALCAM ALDOA APPL1 BAX BCAT1 BIN1 BRD4 CLU CSTB DYNC1LI2 EPS15 EXOSC6 F11R FIP1L1 GDI1 GLS GLUD1 GNAQ GPX1 GRPEL1 HYOU1 IGF2BP3 IGFBP5 KDM1A LAMA2 LONP2 LSM4 MAN2B1 MAOB MAP2K2 MAP2K4 MDK MYH14 NDUFA9 NOG NONO NUDT4 PARK7 PCDH7 PLA2G15 POLR2A PPP2R1A PPP3CB PRDX2 PSMD5 RAP2A RBBP5 REEP6 RHOBTB3 RLBP1 RPL21 RPL4 RPL7 SCRN1 SDHA SF3A2 SRRM1 SRSF5 SUPT5H TCIRG1 TP53BP1 YWHAE

Column: mmc3.xlsx-RPE_biological_process-Unnamed_381
Genes (67): ABCA7 ABCB6 ALDH6A1 AP1M1 AP2A2 ARFGAP1 BAX CAB39 CAMK2B CAND1 CDC37 CDIPT CEND1 CTBP1 CUL3 EI24 EXOSC4 FASTKD4 GFUS HK1 IGF1R IGFBP5 IGSF8 INPP5K KPNB1 KRT16 MAP2K4 MARK2 MAT2B MVP NDUFS3 NPC1 NUP205 NUP35 NUP43 NUP62 PIK3C2A PPA1 PPL PPT1 PRKAR2A PSMD3 PTGES3 PTPRA RAB33B RPL18 RPL27 SARNP SEMA4B SET SHMT1 SLC2A1 SOD3 SRRT SSRP1 SUCLG2 SUGP2 SUPT5H TAP1 TGFB1I1 THOC2 TRIOBP TSPAN14 UBA1 UQCRQ VCL ZFYVE16

Column: mmc3.xlsx-RPE_biological_process-Unnamed_382
Genes (67): ACAD8 ADD1 APPL1 CAMK2B CAMSAP3 CPT1A CRAT CSTA CSTB CTNND2 DAB2IP DBN1 DCPS DDB1 DHRS13 EMG1 FBN1 FDFT1 FKBP4 GMPR2 GNL3 GPX1 GSK3A HECW1 HLA-B HNRNPA2B1 IDH1 IRF2BPL IWS1 LIN7A MAD2L1 MARCKS MAVS MBD3 MDK MTA2 NDUFB7 NDUFS5 PAF1 PARK7 PFKL PFN2 POLR2E POR PPT1 PSME1 PTGR2 PTPN11 PTPRD RFLNB RPL7 SARNP SNRNP70 SRPRA SRSF1 SUPT6H SYMPK TAGLN2 TCIRG1 TIMP3 UQCRC2 USP9X YARS1 YIF1B YWHAE YWHAZ ZCCHC3

Column: mmc3.xlsx-RPE_biological_process-Unnamed_383
Genes (67): ABCE1 ABHD14B ADAM10 AGK AP2M1 ARF5 ARL2 ASH2L ASPH BAX BCKDHA CDH3 CLU CUL3 DBNL DNAJC3 EIF4A2 EPHB3 EPPK1 FARSB GLS GLUL GNL3 H1-5 HK1 HLA-A IL33 INPP5K INSR ITGA3 KPNB1 MAOA MARK2 MYH11 NAMPT NAPRT NDUFB10 POLR2E PPP1R9B PRMT5 PSMD3 PTGES3 PTN QDPR RFC5 RHBDD1 RHOF RPL21 RPL26 S100A7 SCAI SCARB2 SDCBP SEC62 SF3A3 SLC16A3 SMARCC2 SNAP29 SORBS3 SUCLG2 SUGP2 TARDBP TCIRG1 TOP2B UBE2L3 WASL YWHAZ

Column: mmc3.xlsx-RPE_biological_process-Unnamed_384
Genes (70): ABR AEBP1 ANXA3 BASP1 BAX CD9 CLPTM1 DBN1 DCN EHD1 EIF2B1 EPHB3 FKBP4 FLG FN3KRP GALK1 GALM GOLGA4 GPD1L GPI GSTM2 HNRNPA1 HSD17B4 HSPB1 IK IQGAP1 IQSEC1 IWS1 MACROH2A2 MIF MMP14 NCBP1 NIPBL NPM1 NR2C2 NTM NUP98 PDHA1 PGM5 PIK3C2A PLAA PLOD3 POLR2A POR PPP1R9A PPP2R5D PPT1 PRDX6 PRKAR2A PSMD3 PTK2B RAB18 RANBP1 RBM4 RPL27 RPL7 RTCA SHMT1 SLC27A2 SNRNP70 STMN1 TAP1 TARDBP TCERG1 THBS1 TMED9 TUBB4B UGDH XRCC5 YWHAE

Column: mmc3.xlsx-RPE_biological_process-Unnamed_385
Genes (69): ABHD14B ADAM10 AKAP8L ALDH1L1 AP2M1 ARHGDIA ARID1A CAD CPSF1 CUL3 DDAH2 DGLUCY EIF4H FARSA GPI GPS1 HMGA1 HNRNPA1 HNRNPA2B1 HNRNPU HSP90AA1 INPP5K ITGA6 KRT17 LAMA2 MAD2L1 MAN2B1 MBP NCCRP1 NDUFB6 NME1 NPM1 NUP35 NUP43 PARK7 PCSK6 PDLIM5 PFKL PFN1 PHGDH PKM PKP2 POLR2A POLR2E PPIG PPP1R9A PTGIS RAB11FIP1 RAP2A SARS2 SCRIB SEC61A2 SF3A1 SLC2A1 SNRPD2 SRP14 SRRT STX8 STXBP1 STXBP2 SUPT4H1 TCIRG1 TIMP3 TMEM106B TRAPPC8 USP9X VAMP3 XRCC5 YWHAH

Column: mmc3.xlsx-RPE_biological_process-Unnamed_386
Genes (67): AGK APP ARID1A BAX BIN1 C3 CAMK2A CAVIN1 CD151 CEBPB CPSF2 CREB1 CSTA DDAH1 DPYSL2 DUSP3 ECHDC1 GPX1 HDAC1 HIP1 HSD17B4 IDH3B IGF1R ILK ITM2C LYZ MTHFD1L NAGK NDUFS4 NDUFS6 NME1-NME2 NPEPPS NR2C2 PACSIN1 PDK2 PIK3C2A PKP2 PLD1 PLXNB2 PMPCB PNPO PPA2 PPP1R9A PPP1R9B PRDM16 PSAT1 PSMB6 RBM26 RFC4 RTN4 SDHA SERPINA1 SERPINB6 SLMAP SNRPD3 SYNGR1 THOC2 TIMP3 TMEM38A TRA2B TSC22D4 TSPAN14 UBE2L3 UQCRC2 WBP11 WNT2B YIF1B

Column: mmc3.xlsx-RPE_biological_process-Unnamed_387
Genes (68): ABCA2 ABCE1 ACP1 ANK2 C3 CELSR2 CERS1 CPSF1 CSPG4 CST3 CYC1 DBNL DDX5 DGLUCY ENO2 EPPK1 GDPD5 GLG1 GOLGA4 HLA-B HSP90AA1 IGF1R INPP5K IQGAP1 LLGL1 MACROH2A1 MCCC2 MFGE8 MTHFD1L NPC1 NPM1 NUP133 NUP35 OPLAH PAFAH1B1 PCBP1 PCYOX1L PDK1 PDS5A PDXP PFKP PICALM PIK3C2A PIN1 PLXNB2 POLR2A PRKAR2A PSMA6 PSMF1 PSPC1 PTK2B PTK7 RANBP1 RBM15 RPLP2 SART3 SCAF4 SFRP5 SLC25A23 SMARCE1 SNAP23 SRC SRCIN1 SRM STRAP UCHL1 VAPB VCL

Column: mmc3.xlsx-RPE_biological_process-Unnamed_388
Genes (63): ALG9 ARL2 CAV1 CCAR1 CDC50A CRKL CYP1B1 DBNL DYNLRB1 ECHDC1 EGFR EIF4A3 ERLIN2 FKBP4 FLNA GDI1 GLDC GSTP1 HIP1 HSPB1 IQGAP1 KPNB1 LMAN1 MAN2B2 MAVS MDH1 MYRIP NAPRT NDUFA9 NDUFV1 NME1-NME2 NPC1 NPM1 PARK7 PDCD6IP PDHX PEF1 PLXNA1 PPP2R1A PPP5C PRELP PRKDC PSMD5 PSMF1 PTK2B PTMA RAB5A RPL21 RPLP2 RPTOR SCRIB SLMAP SNX25 SRP9 SRRT ST13 STMN1 THOC1 TM9SF4 TMED1 USP14 WDFY2 XRN2

Column: mmc3.xlsx-RPE_biological_process-Unnamed_389
Genes (65): ABCE1 ARHGDIA ATP6V1D AZGP1 B4GALT7 CAMK2A CAMK2D CAMSAP3 CAVIN1 CCNA2 CEBPB CERS1 CLU COL11A1 CPSF7 CTNNB1 CUL1 DBNL EIF4A3 ENO2 FIP1L1 FOLR1 G6PD GFRA2 GLUD1 GPI GPRC5B HNRNPDL HSPA4 IFITM3 IGF1R LONP2 LTA4H MAPRE3 ME3 MTDH MYBBP1A MYO1D NDUFA8 NMNAT1 NPC1 PALS1 PIAS1 PLP1 POR PPP1R9A PTK7 RAD21 RALA RPL13 RPS16 RRAS SEMA4B SFPQ SLC4A2 SLC7A5 SMARCE1 SNAP29 SRSF7 TAP1 TIMM44 TIMP3 TNFRSF14 VCL WDR1

Column: mmc3.xlsx-RPE_biological_process-Unnamed_390
Genes (65): AARS1 ANK2 AP1B1 BAX BCAT1 BGN CAV1 CNN3 CRK CST3 CYRIB DBNL DCN DDX3X DVL3 EIF4A2 EIF5 FOLR1 GAP43 GPM6A GPX1 H1-0 HARS2 HCFC1 HDAC2 HLA-B HNRNPA2B1 HSD17B12 IGFBP5 KPNB1 MDH1 MIF MYH9 NCBP1 NDUFS6 NPM1 NSFL1C PARK7 PDGFRB PDK2 PFKL PGM2 PIN1 PPP5C PRODH PRPF31 PSMB6 RAP1GDS1 RBM26 RHOB RPL21 SAE1 SEC61A2 SIRPA SLC17A5 SMARCC2 SNX4 STXBP2 TCOF1 TMED10 UQCRC2 WDR33 YWHAG ZC3H14 ZFYVE16

Column: mmc3.xlsx-RPE_biological_process-Unnamed_391
Genes (65): AASDHPPT AGK ALDH3A2 ALDH6A1 AMFR ANK3 AP2A1 AP2A2 ASH2L ATP6V1C2 ATP6V1D BAIAP2 BANF1 CAPN1 CNP CPSF1 CPSF2 CTSZ DYNLRB1 EGFR ERBIN FAF2 FKBP1A GAP43 GCN1 GSTP1 IGF1R MAPK1 ME3 MFN2 MRTO4 NDUFB10 NSDHL NUDT16L1 PDLIM7 PLCD1 POR PPP1R9A PPP2R1A PRDM16 PTGES3 PTK7 PTPN11 RAD21 RALB RAVER1 RBM25 RBP1 RFC2 RPS16 RRBP1 S100A11 SARNP SERPINA1 SIRPA SMCHD1 SOD3 SRP9 SRSF7 STMN1 SYNGR3 THRAP3 TPD52L1 VAMP3 XPO7

Column: mmc3.xlsx-RPE_biological_process-Unnamed_392
Genes (64): ACOT7 ACTN4 ATOX1 BCAT1 BDH1 BST2 C1orf35 CDK5RAP3 CELSR2 CHADL CLYBL COLEC12 COTL1 DBNL EIF4A3 ELOB FADS3 FN3KRP FOXK1 GNAS GOLGA4 HDAC2 HNRNPA2B1 HSD17B2 HSPA2 HSPB1 IWS1 JAM3 KDM1A MOGS NDUFB9 NIPBL NUP214 NUP93 PABPN1 PAFAH1B2 PARK7 PDCD6IP PFN2 PLXNB2 PPM1A PPP1CA PPP3CB PRDX2 PTGR2 PTN PTPN11 RABL3 RALB RPL21 RPTOR SCRIB SEC61A2 SEC62 SFPQ SRRM1 STAG2 STX8 TMEM38A UBAC2 USP9X VMA12 VPS54 ZMYND8

Column: mmc3.xlsx-RPE_biological_process-Unnamed_393
Genes (64): AASS ABCD1 ALDH6A1 AP1B1 AP2A2 AP2M1 APRT ATP6V1A ATP6V1H CBX8 CCNA2 CFL1 CPSF2 CUL1 DAG1 DBNL DHCR24 DLAT DLD ETFB GJA1 HEPH HSD17B12 IFI30 INPP5K JAM2 LAMA5 LRPAP1 MAPK3 MTA1 MYRIP PAF1 PALLD PALM PARK7 PAWR PCDH7 PFKL PLXND1 POLR2G PRKCB PRKCD PSMD5 PSME2 PTN RAB5A RHOB RPL4 RPL7 SAR1B SCRIB SF1 SFPQ SIN3A SLC12A2 SLC16A3 SORBS3 SPR TCERG1 TRIM28 U2AF2 WARS1 YWHAH ZMYND8

Column: mmc3.xlsx-RPE_biological_process-Unnamed_394
Genes (62): ACAD8 AGPAT2 AP2A1 ATP1B2 CAMK2B CAMSAP3 CAND1 CAVIN1 CCNA2 CHERP CPNE1 CRYAB CTSZ DDX18 DDX41 DLAT EGFR FUS G6PD GALK1 GTF3C1 HCFC1 HSPA4 INSR JAM3 LIG3 LNPK MACROH2A1 MDK MIF MYO1C NANS NCAM2 NDUFV2 NOG NPM1 NUCB1 NUP153 NUP210 NUP43 NUTF2 PRDM16 PRDX1 PRNP PSMB6 PTGR2 PTK7 RABL3 RAP2A RBM14 SF3A2 SHMT2 SIN3A SPINT1 SRPRA THRAP3 THY1 VPS54 WDR1 WDR24 XRCC6 YWHAG

Column: mmc3.xlsx-RPE_biological_process-Unnamed_395
Genes (64): ABCD1 ACP1 AGL ANK2 AP1M1 ATIC ATP1A3 ATP6V1A CAND1 CNTN1 COL5A1 COXFA4L2 CTBP2 CYRIB DAG1 DBNL DCPS DPYSL3 EFR3A EGFR ERO1A FOXK1 GFRA2 H1-10 HECW1 HNRNPH1 HSP90AA1 LAMB1 LGALS3 LMAN1 MACROH2A1 MAPK1 MAPK3 MYO1C MYRIP NDUFB6 NDUFC2 NUP214 PAF1 PCNA PDCD4 POR PSMC5 QDPR RAB33B RAB5A RAD23B RBM4 S100A11 SARS2 SERINC1 SLC16A3 SRP9 SUPT6H TECR TFRC THOC2 TMED10 TMED9 TRA2A TRIOBP UCHL1 WDR1 YIF1B

Column: mmc3.xlsx-RPE_biological_process-Unnamed_396
Genes (63): AGAP3 ALDOA APP ASPSCR1 ATP1A3 ATP6V1B2 ATP6V1H C2CD5 C3 CAPN1 CCAR2 CFL1 CNN2 CREB1 CTNNB1 DYNLRB1 EDC4 EGFR FARSB FBN2 GALK1 GDA GTF3C5 H1-5 HAAO HDAC2 HSPA4 HSPB8 IDH1 IQGAP2 LIN7A MIF MYL9 NAGK NAP1L4 NRP2 NSFL1C NUP37 NUTF2 PDHA1 PDXP PRKDC PSMF1 PTBP1 RAB5A RAB5B RAD21 RBM10 RPA1 RPL21 SERPINB4 SERPINF1 SGTA SLC2A13 SNX4 SPCS2 SYNGR1 TAPT1 TWF2 UGDH YWHAG YWHAZ ZMYND8

Column: mmc3.xlsx-RPE_biological_process-Unnamed_397
Genes (65): ABCA2 ADNP ANXA7 AP2A1 ASPSCR1 ATP1A3 ATP6V1D BST2 CAPN2 CAPZA1 CAVIN1 CCNA2 CD46 CKAP5 CPSF2 CTBP2 CTSH CYRIB DBN1 DNAJC3 ERO1A FBLN5 GTF2I H1-10 HSP90AA1 ITGA3 MACF1 MACROH2A1 MAN2B1 MDK MTAP MTHFD1L MYH10 MYO1C NDUFA12 NIPBL NONO NUDT4 PAFAH1B2 PARK7 PCYOX1L PDCD4 PLIN2 PLIN3 PLOD2 PPM1B PPP5C PSIP1 PTK2B RIDA SARS2 SFPQ SNRNP40 SNRPD3 SPTBN2 SRP9 TAP1 TARDBP TMED10 TUBB3 TWF1 U2AF2 VASP VPS4A WASL

Column: mmc3.xlsx-RPE_biological_process-Unnamed_398
Genes (65): ACTN4 AP1B1 APEX1 ARID1A ARPP19 ATP2B1 B4GALT7 BAX CARS1 CDC37 CFL1 CST3 CTNNB1 CTSV CYP1B1 DCN DDAH1 DSTN EPS8L2 FBN2 FIP1L1 GNPDA2 GPD1L GTF3C3 H1-5 HDAC2 HNRNPA2B1 HNRNPD IPO9 LDHB LIN7C LONP1 MAGI2 MAPK1 MARK2 MATR3 MTA2 NAGK NASP NDUFB1 NDUFS6 NUDT21 PAF1 PAK2 PCDH7 PFKP PGK1 PHC2 PLOD3 RAB18 RDH10 RPL13 RPTOR SFPQ SLC37A4 STX8 TFRC TJP1 TMEM106B TSPAN14 TWF2 TYR UBA1 VPS26B ZMYND8

Column: mmc3.xlsx-RPE_biological_process-Unnamed_399
Genes (65): AGK ALDH1A3 ANK3 ANXA2 AP2A1 APP C4A CAND1 CDK5RAP3 CLTB CRKL CTSC DAG1 DCN DNM1L DUT EGFR FKBP4 GDI1 GJA1 GLDC GPC1 GSTM2 GSTP1 GUK1 HDAC1 HSPB8 ILK LAMA5 LLGL1 LPCAT1 MACROH2A1 MTA1 MTHFD1L MTOR MYO7A NAT10 NCLN NCSTN NIPBL NUP54 NUP88 PABPN1 PCSK6 PDCD4 PLP1 PRKDC RAB33A RAB5B RPL7 SF3A2 SLC25A1 SRP9 SRRM2 STIM1 STT3B TOLLIP U2AF2 UBE2Z VAMP3 WASL WDR1 WTAP YWHAG ZFYVE16

Column: mmc3.xlsx-RPE_biological_process-Unnamed_400
Genes (64): ABI2 ACAT2 ADH5 AGA ALKBH5 ARL2 CA2 CBX3 CLU CRMP1 CTR9 CYP1B1 DAG1 DDB1 EDC4 EEF2 EHD1 EXOSC6 FHL2 FN1 GJA1 GOLGA4 GSK3A HDAC2 IGF2BP3 ITGA3 KHDRBS1 KRT8 LIN7A LPCAT1 MACF1 MAGI2 MAOA NDUFB9 NDUFC2 NUP214 NUP62 NUP93 PAFAH1B1 PLOD3 PLXNB3 PPM1B PPT1 PRODH PRPF19 PSME2 PTGIS RAB33B RFC1 RFC2 SARNP SERPINB6 SHMT2 SLC2A13 SRC SRSF1 STX8 SUPT16H TCIRG1 THY1 TP53BP1 TPR TRIM28 WDR1

Column: mmc3.xlsx-RPE_biological_process-Unnamed_401
Genes (64): AAMDC AARS2 AFDN APP ASPSCR1 ATP6V1H BDH2 C4A CD47 COL12A1 CRB2 CRKL CTSH DAB2IP DCN DNAJC3 EIF4H EXOSC4 FARP1 FECH FKBP4 GFUS GTF3C2 HNRNPU HSD17B12 HSD17B2 HSP90AA1 IPO9 KDM1A LGALS3 LSM14A MAN2B2 MIF MMP14 NDUFS4 NIPBL NXN PAK2 PFN1 PIN1 PLAA PLP1 PLXNB3 POLR2G PRDX6 PSMD3 PTGES3 PYGL RPL4 SART3 SCRIB SDCBP SEC62 SEH1L SRCIN1 SRSF5 THY1 TPRN UBR5 VPS26B VTA1 WARS1 YKT6 YWHAG

Column: mmc3.xlsx-RPE_biological_process-Unnamed_402
Genes (65): ADK AKR1B1 APP ARFGAP1 ATP1B1 ATP6V0A1 BEST1 C2CD5 CAVIN1 CFL1 CLU CNTN1 COL4A2 CREB1 CYRIB DDAH1 DDX3X DDX5 DLAT DLD DNAJC3 ECHS1 EIF5 FBN1 GPD1L GUK1 HLA-B HNRNPA2B1 HNRNPH3 IFI30 KRT17 MAD2L1 MAP1B MAPK1 MBOAT7 MYO1C NCCRP1 NUP107 PAF1 PDS5A PEF1 PKP2 PREB PRODH PRPF19 PRPF8 PTK2B RAB18 RAB33B RNMT SARNP SDCBP SERPINF1 SF3B1 SLC25A4 SYT17 TGFB2 TLN1 TRAPPC8 TUBB U2AF2 UCHL1 VAMP3 XRCC5 YWHAH

Column: mmc3.xlsx-RPE_biological_process-Unnamed_403
Genes (62): ACO1 ADAR ADK ANK2 APP ARL3 ASPSCR1 ATP1B2 CA2 CAMK2A CCAR1 CDK5RAP3 CRAT CTBP1 CTSC DAGLB DLG3 DNM1L FN1 GJA1 GOLGA4 GSK3A HIP1 HNRNPA0 ILF2 KRT14 LAMB2 LIMS1 LPCAT1 MTHFD1 MYH9 NANS NDUFC2 NENF NUP107 NUP98 P4HA2 PCBP1 PCSK6 PICALM PKP2 PLD1 PPP1CA PPP1R9B PRG4 PSMF1 PTGES3 RAB10 RPL13 RPL27 RPL7 S100A9 SIRPA SPTBN2 SRSF9 SYMPK TFRC THBS1 THY1 TPR UBE2L3 VPS4A

Column: mmc3.xlsx-RPE_biological_process-Unnamed_404
Genes (62): ADD1 AKR1B1 BUB3 CCAR2 CDC73 CFL1 CLIC4 CLTB CLU CNTN1 CTR9 CUL1 CXADR CYP1B1 DAG1 DCLK1 DYNLRB1 FABP5 FOLR1 GNAQ GSTP1 HNRNPA0 HNRNPA1 HNRNPU HPRT1 HSPB8 KDSR KRT14 LMAN1 LRPPRC MAPRE3 MAVS MCCC2 MFRP MTDH NAMPT NAPRT NUP133 OLA1 OXCT1 PABPN1 PDXK PHF5A PRPF19 PRPF6 PTGES3 RAB35 RAB5B RFC4 RTN4 S100A13 SERPINB6 SF3B3 TECR TFIP11 TWF1 U2AF2 UROD USP9X VTA1 WARS1 WDR5

Column: mmc3.xlsx-RPE_biological_process-Unnamed_405
Genes (61): ALDH1A1 ANXA3 AP2A1 APP ATP1B1 BAIAP2 BIN1 BLVRA BST2 CAB39 CAV1 CKAP5 CPSF6 CSPG4 CTBP1 CTNNBL1 DAAM2 DAD1 DHX9 DNM1L GNAQ GSS GSTO1 HAAO HSD17B2 HSPG2 JAM3 MACF1 MAVS MIF NDUFB4 NDUFS7 NME1-NME2 NOG NUMB NUP43 NUP93 NUP98 PEBP1 PLOD3 PLXNB3 PPIH PPM1B PPP1R9A PPP1R9B PRELP RANBP2 RBM26 RBM4 RPL13 SEMA4B SFPQ SNX27 SRCIN1 SRSF9 SUPT16H TBCD THY1 VPS13C YBX3 ZNF207

Column: mmc3.xlsx-RPE_biological_process-Unnamed_406
Genes (62): ABI2 ADAR ALDOA AP1B1 APEX1 APPL1 BIN1 CA2 CDC50A CEND1 CKB CLTB COL4A1 COLGALT1 CSTB CSTF1 CTNNB1 CTSV DAB2IP DDX5 DNASE1L1 ENO2 F11R FKBP4 GNPDA2 GPD1L GPI HK1 HNRNPD HPRT1 IPO5 IPO9 ITGB4 KDM1A LAMB2 LMAN1 MGP NUDT16L1 PPT1 PTGR1 PTN PTPRM QKI RAB6B RAP1GDS1 RPL4 SCRIB SEC63 SHANK2 SHMT1 SLC35B2 SNRPD2 SNRPD3 SPON2 SRCIN1 TCIRG1 TWF1 UCHL1 UQCRC2 USP9X WDR77 XRCC6

Column: mmc3.xlsx-RPE_biological_process-Unnamed_407
Genes (62): ABCD3 ACTN4 ADAR ADH5 ANKFY1 ANXA1 AP2A1 APP ASH2L ATP6AP1 BAX C2CD5 CA2 CCT8 CERS1 CNP DDX39B DUSP3 EIF4A3 FMNL2 FUCA2 GAPDH GLG1 GMFB GPI GPRC5B GUK1 H1-0 HNRNPA1 LIMS1 LPCAT1 MAPK1 MFN2 MRAS NCAM2 NDUFS4 NUP155 NUP93 PARP1 PCYOX1 PDCD6IP PGRMC1 PRKDC PSMD5 PSME2 PTPRF RAMAC RBM17 RFLNB RHOF RPS16 S100A13 SHANK2 STIM1 SULF1 SUPT6H TCP1 THOC1 TOLLIP TOP2B UBXN6 YIF1B

Column: mmc3.xlsx-RPE_biological_process-Unnamed_408
Genes (61): ABCD1 AMFR BDH2 CDC50A CNTN1 CRAT CRK DBN1 DCD EPHB3 FABP5 FARP1 GLS GNAQ GOT1 IARS2 KHDRBS1 KPNB1 LONP2 MAPK1 MAPRE3 MYH11 NCSTN NDUFB3 NTM NUP214 OTUB1 P2RX4 PALS1 PFKM POLR2E PRDX2 PRMT5 QPCTL RPL21 RPL4 S100A7 SDCBP SF3B2 SHANK2 SLC25A1 SLC25A12 SLC27A2 SNRPD2 SNX27 SPINT1 STXBP2 SUN1 TCOF1 TGFB1I1 THY1 TMED5 TMX1 TPM1 TPR TRIM28 TXNL4A U2AF2 USP14 VCL WFS1

Column: mmc3.xlsx-RPE_biological_process-Unnamed_409
Genes (61): ACADM ACTL6A ALDH1A1 ALDH1A3 ALDH3A2 ALDOA AP2M1 APP ATP6V1H BASP1 BAX CDC73 CLU CTSH CYP1B1 DAGLB DCLK2 DNM1L ECI1 ELMO2 FAF2 FERMT2 FLRT3 GNAS GRWD1 IDH1 INPP5K IWS1 LAMA2 LGALS3 LNPEP MFN2 NDUFB7 NUP205 NUP62 PLA2G15 PPP1R9B PPP5C PTK2B RBM42 RPL13 RTCB S100A9 SCAF4 SEC63 SERPINB4 SF3B4 SRP14 STXBP2 SUPT16H SUPT6H TAP1 TFG TFRC THBS1 TOLLIP TRIOBP TSFM VTA1 XRCC6 YBX3

Column: mmc3.xlsx-RPE_biological_process-Unnamed_410
Genes (60): ACTA2 ADAM10 ADK APPL1 ARID1A ATP1B1 ATP6AP1 ATP6AP2 ATP6V1H B4GALT7 BAX BSG CAT CDIPT CLTA CRAT CTBP1 CTNNB1 CUX1 DDB1 DHX9 EGFR EHD1 FABP5 GAPDH HMGA1 HNRNPA2B1 HPRT1 IGF1R IQSEC1 LTBP2 MAD2L1 MAP2K2 MDK MYH9 MYO1C NCSTN NUP155 NUP98 PAF1 PAK2 PDXK PMPCA PSMA7 PSPC1 PYGL QPRT RPA1 RPL21 RPLP2 SART1 SERPINA1 SLC25A22 SLC2A1 SNAP29 TKT TM9SF4 TWF1 TWF2 WNT2B

Column: mmc3.xlsx-RPE_biological_process-Unnamed_411
Genes (60): ABCA2 ABCA7 ABR ADAR AGK ALDH1A1 ANXA2 CAPN2 CCAR2 CCN2 CLTA CLU COL4A2 CSTB CTBP1 DBNL DCN EIF5 EPS15 FKBP1A FLNA H1-0 HNRNPC HNRNPL IGFBP5 IQGAP1 ITM2C KPNB1 MARK2 MIF MTHFD1 NASP NDRG1 NDUFB8 NDUFS1 NDUFS4 NEXN NONO NUMB PAF1 PARK7 PCNA PGM1 POLR2G PPP5C PREB RAB35 RAB38 RPLP2 RPS8 SERPINF1 SH3GLB1 SRRT TFRC TMED5 TOLLIP TRAM1 UBE2Z USP9X ZYX

Column: mmc3.xlsx-RPE_biological_process-Unnamed_412
Genes (62): ADAR AGRN AP2B1 AP2M1 ARFGEF2 AZGP1 BAX CKB CLU COL11A1 CSNK1G2 CTNNB1 CTSZ DCN DCPS DDX23 DEK ENTPD8 ETFB FLNB FRZB GNAS GPX1 HINT1 HPRT1 IGFBP5 LIPG LRPAP1 MTHFD1 MTOR MYO1D MYO7A NAMPT NAT10 NCAM1 NPM1 NR2C2 NUP35 NUP98 PARVA PDXK PFKL PPP1CA PPP1R9A PTMA RAB5B RAC3 RCN1 RPLP2 S100A13 SCRIB SEC22B SEC61A1 SF3A1 SGTA SMARCE1 SNRPC SNU13 SSRP1 TMED2 TMX1 VEZF1

Column: mmc3.xlsx-RPE_biological_process-Unnamed_413
Genes (62): AKR7A2 ANK2 AP2M1 CDC37 CDH3 CEBPB CKB CTSH DSP DVL3 EIF4A2 ELAVL1 EML2 EPB41 FARSB GBP1 GFUS GPX1 H1-0 HAAO HAGH HSP90AA1 IGFBP7 IPO5 IQSEC1 ITGA6 MACF1 MAD2L1 MLYCD MYO1D NDUFA7 NOS1AP PABPN1 PACSIN1 PI4KA PLOD1 PLOD3 PMPCA POGLUT1 PSMB6 RAB33B RAB38 RAP2A RFC5 RPL30 RPL4 SARDH SHANK2 SNRPD3 SNX27 SPON2 TARS2 THRAP3 TMOD1 USP9X VAMP3 WDFY2 WDR1 WDR33 WDR77 YWHAB ZFPL1

Column: mmc3.xlsx-RPE_biological_process-Unnamed_414
Genes (61): ABCE1 ABI2 AGL ALCAM ATIC BAX CAPN1 CPSF7 CTR9 CUL1 DAB2IP DLD DSG2 DYNLRB1 EHD1 EPS15 EXOSC2 FBLN5 GNPDA2 GOT1 GPRC5B GSK3A GSS GSTM3 HK1 HNRNPU IDH3A INSR IPO9 KRT6A MAP1B MAP2K4 MFN2 NFIX NUP62 PARP1 PDLIM5 PDXP PLXNB2 PPP2R1A RAB2A RAD23B RFC2 RPL13 RPLP2 RPRD2 RTN4 S100A11 SAR1B SEC63 SRSF7 SSR1 STXBP1 SUPT4H1 TPRN UBE2N UBR5 USP39 VASP YWHAE ZCCHC3

Column: mmc3.xlsx-RPE_biological_process-Unnamed_415
Genes (61): ABI2 ANXA2 ANXA7 AP2A2 ARFGEF2 ARL2 ASS1 ATP6AP1 BCAS2 BIN1 BNC2 C1orf35 CAPN1 CAT CREB1 CRK CSE1L CSTF1 CUL3 CYP27A1 DCLK2 ECI1 EDC4 ERLIN1 GLUL GPI GUK1 HNRNPD LAMB1 MAP1B MAP2K4 NAMPT NCSTN NDUFB4 NPM1 NUP35 PACSIN1 PAFAH1B2 PDGFRB PDLIM5 PFKM PFN2 PNPO PPP1R9B PRPS2 PSMD5 RANBP2 RAP2A SDCBP SFPQ SGCD SRRM1 SRRT SRSF3 SRSF7 ST13 STRAP TCERG1 TGFB2 WDR33 YWHAG

Column: mmc3.xlsx-RPE_biological_process-Unnamed_416
Genes (60): ABCA7 AP2A1 AP2A2 APEH APMAP APP ATP6V1D CAND1 CAV1 CD9 CDC73 CLTC COL1A2 COX5B CRKL CRYAB CSTA CTNND2 DDX5 DHX9 DKC1 EIF4A2 ERGIC3 FOXK1 GCN1 GPX1 GPX4 GSTM2 HINT1 IWS1 LAMB2 MAT2A MMP14 NDUFS1 NDUFS4 NPM1 PAICS PLOD1 PLOD3 PLP1 PRKDC RABL3 SBDS SHMT1 SLC12A2 SLC2A1 SNRPD3 SPTAN1 SRC SRRT SRSF4 SRSF7 STMN1 THBS1 THOC2 TMED5 TPR WASL WDFY2 YWHAB

Column: mmc3.xlsx-RPE_biological_process-Unnamed_417
Genes (60): ABCE1 ADAM10 ADO ALDOC ANXA5 AP1B1 ARF5 ATP1B1 C2CD5 CNPY3 CRK DDR2 DDX3X DDX5 EEF2 EIF2B1 EIF5 FABP5 FASN GBE1 GNAS GPD2 HINT1 IQGAP2 KHDRBS1 KRT18 KRT7 LONP1 LONP2 MAP2K2 MAPK1 MFRP MRPS9 NDUFV3 OTUB1 OXCT1 PACSIN1 PGRMC1 PLGRKT PPIB PRDX2 PTGIS PTPN11 RAB14 RAP2B RBM15 SH3GLB1 SMARCA4 SMCHD1 SPCS2 SRPRA SRRM1 STXBP1 SYMPK THRAP3 TSC22D4 TUBA4A VAPB VDAC1 VTA1

Column: mmc3.xlsx-RPE_biological_process-Unnamed_418
Genes (60): ABCD1 ALDH1A1 AP2A2 ARL2 ATP1B1 ATP6V1G1 BSCL2 CAMSAP3 CCN2 CTSZ DBNL DDB1 DNAJC3 FABP5 FASN FDXR FLNA FN1 FUCA2 GDI1 H1-5 HMGA1 HNRNPA2B1 IGF2BP3 ITGB4 MAPK3 MMP14 NONO NPM1 NUDT21 NUP153 NUP205 PDS5B PDXP PIAS1 PKP4 PMPCA POLR2G PPM1A PREB PRKAR2A PRPF19 PSMC5 PTN RAP2A SEMA3B SHMT2 SMPD4 SMPDL3B SOSTDC1 SRSF3 SSR1 STXBP1 SUPT4H1 SUPT6H SYNE2 TIPRL TMED9 WFS1 YWHAE
